Gene lists read by software from the paper's tables and supplementary files (Rummagene). Names were converted to human gene symbols, whatever the organism studied; row order is not kept.

Genes (15): HTR1E, RPS18, RPS25, RPS17, RPS21, RPS20, FAU, RPS27, RPS15, RPS28, RPS16, RPS29, RPS26, RPS23, RPS24
Column: mmc1.docx-0-S3

Paper: PMC12684937
